Paper: PMC11393420
Gene lists read by software from the paper's tables and supplementary files (Rummagene). Names were converted to human gene symbols, whatever the organism studied; row order is not kept.

Column: 41467_2024_52067_MOESM6_ESM.xlsx-Feuil1-Unnamed_1
Genes (189): CXCL8 HP IL32 ITLN1 PPP1R1A ISG20 TIMP1 ALAS2 TPSAB1 MGP CPA3 FABP5 HDC RAB13 TPSB2 FBN1 MS4A2 BATF ADGRL4 H2AZ1 A2M HLA-DPA1 S100A11 HBB COL4A2 CCL5 CD36 KLRB1 LYZ KRT19 HMGN2 PDGFRB IL7R HBA2 SERPINF1 AQP1 HMGB2 MRC1 GNG11 PLIN4 GPD1 MYL9 AGPAT2 UPK3B PECAM1 CIDEA SCD CITED4 CCL4 H4C3 PNPLA2 SPARCL1 GLRX5 C1QC ADH1B CD163 NUSAP1 ACTG2 GZMA CRYAB RGS5 GSN HAS1 RARRES2 MFAP4 MYH11 ADIPOQ IL33R CCDC80 RPS12 CXCL14 CLDN5 TUBA1B TPM2 C11orf96 CALD1 HBA1 SLC25A39 SMC4 ADIPOR1 STEAP4 EPAS1 ADCYAP1 PTTG1 TOP2A CD9 RNASE1 TYMS MMP2 HLA-DRB1 ETS1 COL3A1 IGFBP5 CD3D CST7 KRT8 COL6A2 DCN CAV1 CMA1 CD69 APOLD1 TM4SF1 ASPM F13A1 CENPF FBLN1 COXFA4L2 KIT ADIRF FKBP8 TFPI2 CTSG S100A9 FABP4 CDK1 CD52 COL6A1 CXCR4 CFD PLAAT3 MT1E C1QB CALB2 CDK4 TPM1 DUSP2 CPM MSLN STMN1 PCLAF CCL2 KRT18 GATA2 ADAMTS4 UBE2C DUT BAG1 RBP7 VWF LPL CA4 CAVIN2 TUBB CIDEC HPGD HLA-DRA SLPI CLDN1 IGFBP7 GYPC BTNL9 RARRES1 GZMK LTB BIRC3 TAGLN COL1A1 UBB C1QA HPGDS CD74 COL4A1 RBP4 NOTCH3 MS4A7 AIF1 GUK1 COL1A2 MS4A6A SLC25A37 RHEX MGST1 LGMN SNCA HYAL2 CD14 G0S2 LUM TYROBP ACTA2 S100B VWA5A NKG7 AREG MKI67 CD2 PLIN1 SLC18A2

Column: 41467_2024_52067_MOESM8_ESM.xlsx-Feuil1-Gene
Genes (173): CDK4 HSPA5 TFRC CD36 LGALS2 IFITM3 LGMN CAPG COL1A1 ITGAX BTG1 KLF6 DUSP4 APOBEC3A CFD ALCAM SLC7A5 RSAD2 LILRB2 SAP30 HLA-DQA1 CD9 COL3A1 G0S2 MX2 STXBP2 HLA-DQA2 LIPA OLR1 PTGS2 NOPCHAP1 SPP1 JCHAIN SLC11A1 STAB1 MMP9 PPA1 S100A9 COL1A2 IRF7 MX1 LMNA IFI27 GPR183 THBS1 AREG CDKN1C RNASE1 IFIT2 AQP9 C12orf75 MS4A7 ISG15 GPNMB DNASE1L3 LILRA4 IFIT1 LST1 FABP5 FCER1A HLA-DRB5 CD48 S100A12 DCN CPD ITM2C LYVE1 JAML PLA2G7 PPP1R14B IDO1 IFI44L SEL1L3 GBP1 S100A8 VCAN FPR2 RPL18A EMP1 CLEC10A IRF4 COTL1 OS9 APOC1 RARRES1 IFITM2 CCT2 BIRC3 NAMPT CPVL LILRB5 BASP1 LDHA SLC2A3 FLNA GZMB S100A4 HLA-DPB1 SLCO2B1 IL3RA CST3 PDK4 IL1R2 CXCR3 S100B LTB HLA-DRB1 CD300E LYZ EREG RGCC MDM2 NR4A2 CSF3R SERPINA1 CFP CCL3 FABP4 SLC25A37 FCN1 CORO1A MGP IL1B LILRA5 IGFBP4 PTGDS HERC5 PLAC8 TTN ACP5 WDFY4 CD52 CPNE3 WARS1 TREM2 LUM TNFSF10 TCL1A LGALS3 PLAUR HLA-DRA LPL HLA-DQB1 CCL4 SOX4 IFI6 JUN PLD4 FOSB TXN CLU FPR1 FCGR3B MARCKSL1 CLEC9A SORL1 CCL2 CSTB MRC1 SELENOP RIPOR2 FCGR3A CD1C SLC40A1 MXD1 SPARC CLIC3 C1orf54 HLA-DPA1 CXCL10 LSP1 IFIT3 CYTIP

Column: 41467_2024_52067_MOESM10_ESM.xlsx-Feuil1-Unnamed_1
Genes (123): AREG HOPX GZMK CORO1B SSR4 LAG3 CD8B MEF2C CCL3 GPR183 FTH1 HLA-DPA1 FYB1 CD247 CCL4 AP3M2 BTG3 ANXA1 DUSP2 CTSW ADGRG1 FRMD4B PMAIP1 CTLA4 TNFRSF18 METRNL TRAT1 UGP2 TNFRSF13C HLA-DPB1 PRDX4 PLEK PLAC8 MS4A1 KLRD1 CCL4L2 TYROBP JUNB ITM2C TOB1 GZMB FKBP11 LDHB CARD16 XBP1 AKR1C3 NFKBIA ICA1 IRF8 CD79A TNFSF9 CDC14A KLRF1 CD83 GIMAP7 NKG7 IL2RB PRF1 CD7 KLRC1 TNFRSF9 CD8A GZMH FCGR3A HLA-DRA CCL5 MAGEH1 SEC11C HLA-DRB1 TCL1A HLA-DQB1 IL7R ICOS TIGIT RRBP1 FGFBP2 TBC1D4 GZMA CD27 LTB ZEB2 SARAF FLNA CD40LG CRTAM LYST XCL2 CEBPD EFHD2 HSPA1A FCER1G TNFRSF4 IKZF2 KLRG1 IL32 JCHAIN CD74 TPT1 BCL11A KLRB1 NOSIP CST7 IER2 DERL3 HLA-DRB5 GNLY MZB1 SPON2 DUSP4 FKBP2 HLA-DQA1 XCL1 LY9 KLF2 GPR171 RTKN2 BANK1 CXCR6 HSP90B1 BATF CMC1 CLIC3 RGS1

Column: 41467_2024_52067_MOESM12_ESM.xlsx-Feuil1-Unnamed_1
Genes (106): MT1X DCN RPL18A VCAN COL1A1 GPX3 TNXB WSB1 SEMA3C MGP HLA-DRA C7 NDUFA12 MOXD1 PDE4DIP S100A11 IGFBP2 ELN MMP2 APOD ARL1 SYNE1 SCARA5 MT2A PLAGL1 CCN1 BTG1 DLK1 IGF2 FBN1 SCN7A S100A10 TAGLN2 ZRANB2 HSPA1A MMP11 LTBP3 C1QA POSTN ZFP36 CDK4 TSG101 LUC7L3 COL11A1 EMILIN1 CD74 COL15A1 HIF3A COL5A1 MRC2 HTRA3 DDX17 PCOLCE2 RGS16 CLEC11A ACKR3 GSN VIM ATP5F1B HSPG2 SFRP4 TSPAN8 SLPI COL1A2 CD248 CXCL14 NKTR SPRY1 HMGN3 TMEM106C MT1M SERPINE2 IGF1 C3 LRP1 SLIT3 CD24 PTGDS CLEC3B CFD ARGLU1 C17orf58 CLEC14A PI16 N4BP2L2 RASD1 RNASE1 EPHX1 S100A4 LDHA IGFBP6 MT1A MFAP5 CRLF1 C1QB PAPPA IGF2BP2 PROCR PRG4 IFI27 UAP1 CAPN6 CHPF AGT SMOC2 CSAD

Column: 41467_2024_52067_MOESM13_ESM.xlsx-Feuil1-Unnamed_0
Genes (284): GNS TAGLN2 LRRFIP1 FNDC1 HMGCS1 TUBA1A MFAP2 IGFBP2 ADAMTS5 CPE PRDX5 RPS21 TIPRL TGFBI FABP5 SNX3 PPDPF NUCB2 MRPL9 EIF4A2 HEBP2 PTGDS CXCL14 MCL1 NRP2 THY1 CHPF MYADM GLUL ARPC5 SFRP1 LMO3 SPARCL1 VASH2 MT1X EEF1A1 RHOC LMNA DUSP23 EFEMP1 LMO4 ELN IER2 CGAS SOCS3 MBD6 LTBP1 FOS CD74 CFD TSPAN8 CRABP2 WSB1 EGR1 APP ACKR3 SOD2 TMED3 BTG1 SENP6 ADAMTS1 TSPAN31 STOM C1orf122 PTMS CD164 DLK1 SPON2 MT-ND4L CLEC11A FKBP5 TGFBR2 PDK4 ZFAND5 SDCBP PLTP ZFP36 FGL2 FOSB POSTN CDK4 FHL1 COL16A1 SEMA3C BOC PABPC4 BRD2 PPIB GSN ARHGAP18 DPT LCA5 TIPARP MIDN MT1M GTF3C6 TMEM176B CHRDL1 TSG101 FTL SELENOP NES SERPINE1 BTG2 IGFBP5 TPD52L1 AVIL ATP5F1B FYN RPS29 HLA-E GXYLT2 SVEP1 TUBB4B PABPC1 AVEN AGT LENG8 DCN BBLN CPB1 METTL1 TUBA1B YTHDF1 RASD1 MT1E FAM217B MKNK2 LUC7L3 TADA1 P4HA2 PNISR CDKN2A SF3B4 IGFBP6 LGALS1 S100A11 JUNB IFITM2 IL6ST MEDAG APOE IFI27L2 COX7A1 CXCL12 KCNB2 SPTY2D1 MXRA5 CNN3 FCRLA CTHRC1 MAFF ADH1B CAV1 GPX3 MT-ND3 MAFB GPC3 HTRA1 DDX17 SNX27 NKTR HSP90AB1 GPX7 CD248 ENPP1 TXNIP DCTN2 RPL23 GOLIM4 SPARC FIBIN NREP SSR4 RPL38 HLA-DRA APOD HMGN3 MTMR11 USP53 MAP1B JUND EMILIN1 GADD45B SAMHD1 EFEMP2 PCOLCE2 YAF2 MT2A APH1A CDKN1A FAM43A NCAM1 CAPN6 ATF3 IL32 TUBB2B HAS2 DES RPL18A RNF146 ZFP36L2 FNDC5 LDHA CTSC MIF PPHLN1 NABP1 VIM GAS1 MGST1 EEF1AKMT3 PLIN2 FABP4 OSR2 SLC40A1 ARID5B LRRC17 FXYD6 ANXA5 RPS26 TNFAIP6 INTS6 LGMN CAVIN3 MYC PDE4DIP SCARA5 IQGAP2 SQLE MPZL1 DAB2 TMSB4X SYCE1L TIMP1 TPM2 C3 LHFPL6 EPHX1 HSP90B1 MDK DTX3 FBLN2 ANXA1 TMEM176A PDLIM3 ITM2C DPYSL2 NEGR1 BEX3 TNFAIP3 NTRK2 AHNAK SEC63 ABCA1 ATP1A1 FAM229B ZFP36L1 KLF4 SFRP4 REV3L TCF21 S100A4 CD24 S100A10 KLF2 PTX3 LAMC2 MT-ATP8 MAN1A1 TSFM BOLA1 MARCHF9 RGCC STXBP5 TNXB MPC2 CDC42EP5 RPS18 ATP6V0D1 ECHDC1 ERRFI1 TMBIM4 IFITM3

Column: 41467_2024_52067_MOESM15_ESM.xlsx-Feuil1-Unnamed_0
Genes (570): ADIPOQ SGCG TCF21 F10 CDKN2A CCL18 BTNL9 ANXA3 HOXC10 CFD PYGM CXCL2 CP KLRK1 HSD11B1 PRKAR2B XG PEBP4 ALDH4A1 ZC3H12A VCAN RERGL CD3E PTPRF LMO3 LBP SGCA PTGER3 S100B CH25H SPX FMO3 COL8A1 PDE1B FGF1 LOC102724971 CRYAB CHI3L1 STX11 FCMR ALDH2 AVIL TSPAN31 HLA-DRB5 TNNT1 CCL13 CLEC3B TNNC1 CXCL13 ALDH1A3 PYCR1 SERPINE2 RAB3IP CD83 P4HA3 AKR1C2 AZGP1 HSPA6 ACTA1 HMCN2 DDN MZB1 CSRP2 IL1B ATP2A1 AOC3 LEPR CCL19 CCL3 HAS2 APOC1 PDK4 PLAAT5 S100A8 THBS1 ADCYAP1 MYH2 CLEC4G KLHL41 GBP5 YEATS4 IER5L FOS ISG20 MRAP PRRT4 CHRDL1 PDPN CLDN11 MXRA5 SIRAL2 IER2 ANGPTL8 ICAM1 ALDH1L1 ACTG2 AGAP2 TPSB2 SERTAD1 ADAMTS4 SLC2A3 GPR183 PLP1 CPZ IRAK3 NGFR PC RBP4 FMO1 TNFAIP3 HLA-DQB1 TSTD1 FOSB KLF15 TM4SF19 EPHA3 G0S2 TUBB3 CAPN6 MT1A CILP MYH7 GPR171 SAXO6 RAMP1 CLDN5 TM7SF2 AGPAT2 RGS1 MYOZ1 AGTR1 SOCS3 RARRES2 GSTM1 SMOC2 CA4 CD8A SFRP2 MT1G FDCSP CCL14 FABP4 STBD1 TSFM LRP3 NFKBIZ CD2 CCL20 IGSF10 RBKS LGR5 GZMA RXRG HBA1 MS4A1 CD52 EPB41L4B COL11A1 PDLIM3 THRSP PLAAT3 ATP1A2 TNNI1 S100A1 GZMK LDHD DKK1 ALDOC NEB CA3 DEFB1 DNAJB1 MDM2 C2CD4B NMB PODNL1 ADAMTS1 MARCO THBS2 SPON1 C5AR1 FAM47E-STBD1 GPT2 ATP23 CPB1 MFAP2 COL1A2 SAMSN1 CCL21 HLA-DRB1 SLA EGR2 MAFF TNFAIP6 C7 COL14A1 ECRG4 COL3A1 GDF15 CFB OS9 CTSG NR4A1 CHI3L2 METTL1 TNNC2 TRARG1 PGAM2 KCNIP2 MAL2 OGN ISM1 GYG2 DPT HCAR2 FIBIN MT1M TIMD4 JUND CLU SLC29A4 IL6 CITED4 EEF1A2 PLIN5 CKMT2 CD3D LRRC17 CNTFR SLC11A1 ADIRF AKR1C3 CXCL8 TRIB1 AGT CLEC4E PPP1R1A ACACB DTX1 PTN MYL2 C11orf96 ALKAL2 MDK NPIPB15 TREM2 PLIN1 MAOB EGR3 PECR CRISPLD1 CXCL14 BIRC3 MTARC1 GADD45G PDE3B C3 NNAT PTPRR TF MYL1 NREP CPAMD8 NPY1R AIFM2 LOC102723407 FOXD1 CST7 LDB3 SAA2 MARCHF9 CPM GPT MTURN MB TRIL CXCL9 CRLF1 SLC7A10 CCL5 HBEGF PPP1R1B ITGA7 PI15 TNNT3 PPDPFL DLK1 CLEC11A RPRM GPC3 NQO1 CCDC69 RND1 CRISPLD2 MAOA CCL3L3 CXCL1 KLF4 PLIN4 PMAIP1 CHL1 RGS16 IDO1 CTHRC1 CMA1 ARHGEF25 NCOR2 VWCE CHIT1 HAS1 JCHAIN HEPACAM EEF1AKMT3 ATF3 JUN PTGDS IL1RN PRG4 PLA2G2A GSTM5 SYCE1 DDIT3 C1QL1 FNDC5 RARRES1 COX7A1 SGK2 SLCO4A1 FGF10 IL7R HMGA2 C16orf89 UCHL1 COX6A2 IRX6 PI16 BHMT2 MYRFL CPA3 SERPINA3 DYRK2 KLB POSTN MYOC HP RDH5 PLEKHG6 LIPE GDF10 TNNI2 CCDC3 ACKR1 APOE LPL ALPL DKK3 TSPAN8 PTGS2 LEP HBA2 TIMP4 PTGFR CES1 MGST1 EIF1AY CALB2 SDC1 MYBPC1 CDK4 KLF2 ECHDC3 VEGFD FOSL1 POU2AF1 SEMA3G CADM3 IER5 MMP9 CCL4 HDC KAZALD1 PKD1L2 ITPK1 NAMPT SORBS1 IGLL5 CKM FHL1 CD36 TFPI2 ESM1 SFRP4 MYL11 THBS4 HK2 SLAMF8 CCL2 CSF3 FKBP5 IGF2 CIDEC FMO2 SELE DTX3 CD300LG NR4A3 GLYAT NLRP3 PEG10 CKB APOD EGR1 FNDC1 DUSP5 PTX3 BOK MRAS LGALS12 SCN7A EDIL3 ASPN RBP1 RASD1 HSPB7 LDLR PHLDA1 USP9Y KRT18 KDM5D PCSK1 MMP11 BEST3 ALDH1A2 ASPNAT TNMD KRT8 TCAP C14orf180 ID4 ALX1 AQP7 RPSA2 COL1A1 SCG2 VIT DGAT2 ZFP36 TPSAB1 PRELP WIF1 DCN FASN UCP1 DUSP2 PTPRCAP AREG CYP27B1 CCN5 ARC TRHDE DES CXCL10 CCT2 DDX3Y NR4A2 ADAMTS16 SERPINE1 CNOT2 CIDEA GLI1 CYP1B1 CD7 MESP1 HHATL PIM2 SMOC1 ITGBL1 TPPP3 PFKFB1 SLN ITLN1 INMT GPAM COL22A1 FCGR3A PPP1R15A ACTN2 MMD SLC35E3 MCAM FCGR1A CD27 HLA-DQA1 CYTIP ZIC1 BCHE SNCG CXCR4 CRABP1 SLC19A3 SFRP1 AOX1 SCD SLC2A4 PNPLA2 PIP4K2C CXCL3 GP1BB TMEM132C MUSTN1 TYRO3 CD79A MOXD1 CD24 GPD1 MYL3 B4GALNT1 HBB SLPI SLC16A7 TNXB MLXIPL SYNM CEBPA NXPH4 DMTN LVRN DERL3 PFKFB3 LY6K ICAM4 SAA1 FRS2 FABP3 GHR CDO1 LUM PCOLCE2 RPS4Y1 RASL11B S100A9 SLC25A18 CCL4L2 MYH14 CYP4B1 SCARA5 COMP SPP1 NTRK2 AKR1C1 TST NUP107 JUNB RETSAT C1QTNF3 CETP ADRA2A ADH1B PCK1 MYZAP BCL2A1 FAP KCNMB4 NKG7 HAND2 RRAD CD69 COL6A6 CPXM1 ACSS3

Column: 41467_2024_52067_MOESM16_ESM.xlsx-Feuil1-Unnamed_0
Genes (172): ADAR CXCL2 ZFP36 PDGFRL DCN C7 CD74 ADM C1QA IGFBP6 VCAN IFIT2 TSPAN8 DES TPPP3 RPS19 NKTR RPL39 SPARCL1 THBS2 HLA-B IFI27 PFDN2 ZCRB1 JUNB SOCS3 MT1X C17orf58 THY1 FBN1 HTRA3 UBC MX2 RPS2 HERC5 GGT5 NFKBIA CLEC11A SFRP4 BGN NEFM HMGA2 RPS29 IFIH1 EFEMP1 MEOX2 PLSCR1 PTGDS FBLN1 IFI44L N4BP2L2 ACKR3 CTHRC1 S100A11 CD55 RPL18A PNISR INMT MFAP4 IFIT1 HAS1 MT1A LUM IFI44 S100A10 CXCL14 MATN4 OAS3 CTSK APOD FABP4 WSB1 C1QTNF3 UAP1 CCL2 PCOLCE2 PLAGL1 PLAU MDK TAGLN2 PRSS23 RASD1 FMO2 RPL29 SEMA3C SERPINE2 OAS1 ARPC3 GSN SPON2 CXCL12 IGFBP3 ISG15 PNRC1 RGCC TAGLN POSTN DST IGFBP7 SMS CCN5 MARCKS SPARC MT-CO3 MME MX1 ITM2A PI16 HAS2 RPL36 MT1M CFD DYNLT1 OASL CYGB IFIT3 FST FGL2 MT2A STAT1 TIMP1 SLPI CADM3 SH3BGRL3 TCF21 IGF1 HIF3A IRF1 ARGLU1 LY6E IGF2BP2 RPS20 CSAD IL11RA MYL9 GPX3 F10 RNASE1 IFI6 RPS18 HEBP2 GIT2 CLEC3B PRELP APOE CST3 MT1E RAB32 CCDC80 C11orf96 SOD3 MT-ND1 RPS8 EPHX1 OGN PTN MGP NABP1 DPT PRG4 CSRP2 SFRP2 LDHA MYC CEBPD RPL12 C1QB SRGN MFAP5 S100A4 NTRK2 HLA-DRA

Column: 41467_2024_52067_MOESM19_ESM.xlsx-Feuil1-Gene
Genes (25): MRE11 BCL6 CHD2 CHD3 ATR NCKAP1L CYFIP2 NCOR1 POLE2 H1-5 SDHD ARID1B PKD1 FGFR1 NF1 CBLB KMT2D DPYD NAV3 RBBP6 TSC1 PMS1 AKAP9 MDM2 KDR

Column: 41467_2024_52067_MOESM22_ESM.xlsx-Fig_6H-Fig_6H
Genes (5): GTF2H4 SRFBP1 ZNF398 TP53 ARHGEF7
